Paper: PMC12923590
Gene lists read by software from the paper's tables and supplementary files (Rummagene). Names were converted to human gene symbols, whatever the organism studied; row order is not kept.

Column: 41467_2026_68617_MOESM4_ESM.xlsx-Proteins_expression-Description
Genes (1003): A1BG, A2ML1, AAMDC, ABCF1, ABI1, ABI3BP, ACAA1, ACAP1, ACAP2, ACAT1, ACLY, ACOX1, ACP7, ACSL5, ACTA1, ACTB, ACTG1, ACTN1, ACTN2, ACTN4, ADA2, ADD1, ADD2, ADH1A, ADH1B, ADH4, ADH5, AGO2, AGR3, AGRN, AHCY, AHSA1, AHSG, AHSP, AIDA, AIMP1, AIMP2, ALDH2, ALDOA, ALDOB, ALDOC, ALYREF, AMBP, AMD1, AMY1B, ANK1, ANXA1, ANXA11, ANXA2, ANXA3, ANXA4, ANXA5, ANXA7, ANXA8, AOC3, AP2A1, AP2B1, AP3B1, AP3D1, AP3M1, APEH, APEX1, API5, APLP2, APMAP, APOA1, APOA2, APOA4, APOA5, APOB, APOC1, APOC2, APOC3, APOC4, APOD, APOE, APOF, APOH, APOL1, APOL3, APOM, ARCN1, ARF3, ARF4, ARF5, ARF6, ARHGAP45, ARL2, ARL3, ARL8A, ARPC3, ARPC4, ARPC5, ARRB1, ARSF, ASAH1, ASAP1, ASAP2, ASPG, ASPH, ASPN, ATG3, ATP5PO, ATP6AP2, ATP6V1D, ATRN, AXL, AZGP1, B3GALT4, BAG1, BANF1, BASP1, BAX, BDNF, BICD2, BID, BIN1, BIN2, BLMH, BLVRB, BMP1, BNC2, BNIP2, BPI, BRK1, BROX, BST1, BTD, BTF3, BTK, C1QA, C1QB, C1QC, C1R, C1RL, C1S, C1orf56, C2, C4BPA, C4BPB, C6orf58, CAB39, CALD1, CALM1, CALR, CAMP, CAND1, CAP1, CAPG, CAPZB, CASQ1, CBR1, CBX1, CBX3, CCL14, CCL18, CCL5, CCN2, CCN3, CCN6, CCT6A, CD109, CD14, CD209, CD2AP, CD40LG, CD44, CD5L, CD8A, CDC37, CDC42, CDC42BPB, CDHR5, CDSN, CEMIP, CENPU, CERS3, CETP, CFB, CFHR1, CFHR2, CFHR3, CFHR4, CFHR5, CHAD, CHGB, CHID1, CIDEB, CILP, CILP2, CKAP4, CKAP5, CLIC1, CLIC3, CLINT1, CLIP2, CLSTN1, CNDP1, CNDP2, CNN2, CNP, CNTN1, COCH, COMP, COPA, COPB2, COTL1, CPN2, CPNE3, CPT1C, CPVL, CPXM1, CR1, CREG1, CRIP1, CRKL, CRNN, CRP, CRYAB, CSF1R, CSK, CSN2, CSRP1, CTSA, CTSG, CTSV, CUL3, CUTA, CXCL12, CYCS, CYP21A2, CYRIB, CYTL1, DAAM1, DAG1, DBNL, DCD, DCN, DCTN1, DCTN4, DCXR, DDX1, DDX17, DDX21, DDX3X, DDX42, DDX5, DEK, DENR, DERA, DHRS1, DHX9, DLD, DMBT1, DMKN, DMP1, DNM1L, DNM2, DOCK2, DOK2, DOK3, DPP4, DRG1, DRG2, DSC1, DSC2, DSC3, DSG1, DSG3, DTD1, DUS3L, DYSF, EBI3, ECM1, ECM2, EDF1, EEF1A1, EEF1B2, EEF1D, EEF1G, EEF2, EFEMP1, EFHD2, EHD1, EHD3, EHD4, EIF1B, EIF3A, EIF3B, EIF3D, EIF3E, EIF3J, EIF3L, EIF3M, ELMO1, ELN, ELOC, ENPP2, EPB41, EPB42, EPN1, EPPK1, ERP29, ERVMER34-1, ESYT1, ESYT2, EVPL, EWSR1, EXOC2, EXOC3, EXOC7, EXT1, EXTL2, F11R, F13A1, F13B, FABP1, FABP5, FAM3C, FAS, FBLN1, FBLN7, FBN1, FBXO7, FCGBP, FCN1, FCN2, FCN3, FEN1, FERMT3, FES, FETUB, FGD3, FGFR1, FGL2, FHL1, FKBP2, FKBP3, FKBP4, FLII, FLNA, FLNB, FMNL1, FN1, FNBP1, FRZB, FSCN1, FST, FSTL1, FUS, FUT8, FYB1, G3BP1, G3BP2, G6PD, GANAB, GAS6, GBA1, GBP2, GDPD3, GGA1, GGCT, GGH, GKN1, GLA, GLIPR2, GLTP, GMFG, GNAI2, GNAI3, GNPTG, GNS, GP1BA, GP1BB, GP5, GPC1, GPX1, GPX3, GPX4, GRAP2, GRB2, GREM1, GRHPR, GRK6, GSDMA, GSTK1, GSTM1, GSTM2, GSTO1, GSTP1, H1-0, H2AZ1, HABP2, HADHA, HARS1, HBB, HBD, HBG1, HCLS1, HDGF, HEBP1, HEBP2, HEG1, HEXB, HGFAC, HINT1, HIP1R, HLA-A, HLA-B, HLA-C, HM13, HMCN2, HMGB1, HMGB2, HMGN2, HMOX1, HNRNPC, HNRNPD, HNRNPF, HNRNPK, HNRNPL, HNRNPM, HNRNPR, HNRNPU, HOOK3, HPRT1, HPSE, HRG, HSPA9, HSPB1, HTRA1, HUWE1, HYAL1, HYAL3, HYOU1, ICAM1, ICAM2, ICOSLG, IDE, IDH3A, IGF1, IGF2, IGFBP2, IGFBP3, IGFBP4, IGFBP5, IGFBP6, IGK, IGLL1, IHH, IL36G, IL37, ILF2, ILF3, ILK, IMPA2, INF2, INHBA, INHBB, INHBC, INHBE, INPP5D, IPO9, IST1, ITIH1, ITIH2, ITIH3, ITIH4, ITLN1, ITM2B, ITPA, JCHAIN, KIF2A, KIF5B, KLC1, KLK10, KLK14, KLK5, KLK6, KLK7, KLKB1, KNG1, KPLCE, KPNB1, KPRP, KRT8, KRT86, LACRT, LAG3, LALBA, LAMA5, LAMP1, LAMP2, LASP1, LBP, LCAT, LCN1, LCN2, LCP2, LDHA, LDHB, LECT2, LEP, LFNG, LGMN, LIMS1, LIPC, LIPG, LMAN1, LMAN2, LMNA, LMNB1, LOXL1, LPA, LRP1, LSM3, LSP1, LSR, LTBP1, LTBP3, LUM, LY6D, LYN, LYVE1, LZIC, MANF, MAP1S, MAP2, MAPK1, MARCO, MASP1, MASP2, MATN2, MATR3, MBL2, MBNL1, MBP, MCAM, MCM3, MCTS1, MEMO1, MEPE, MESD, MFAP4, MGAT1, MGP, MIA, MICU1, MIF, MLKL, MMP1, MMP14, MMP19, MMP2, MMP28, MMP9, MMRN1, MMRN2, MNDA, MOB1B, MOB3C, MOGS, MRS2, MSH2, MSLN, MT-CO2, MT-CYB, MTAP, MTHFS, MTPN, MTSS1, MXRA5, MYG1, MYH1, MYH14, MYH2, MYH4, MYH6, MYH7, MYH8, MYH9, MYL1, MYL11, MYL3, MYL4, MYL6, MYL9, MYLK, MYO1E, MYO1F, MYOC, NAGK, NAMPT, NCAM1, NCF2, NCF4, NCK1, NCK2, NDNF, NDRG1, NDRG2, NEDD8, NEK7, NEO1, NEXN, NID1, NME1, NME2, NMT1, NONO, NOTUM, NPC2, NPL, NPM1, NRP1, NSF, NUCB1, NUCB2, NUCKS1, NUDC, NUMB, OAF, OIT3, OLA1, OLFM1, OMD, ORM1, OS9, OSBP, OSTF1, OTUB1, OXR1, OXSR1, P4HB, PA2G4, PABPC1, PADI4, PAFAH1B1, PAK2, PARK7, PARVB, PCBP1, PCBP2, PCSK6, PCSK9, PDCD6, PDGFC, PDGFD, PDIA3, PDIA4, PDIA5, PDIA6, PDS5B, PEBP1, PEBP4, PEPD, PGAM1, PGK1, PGM1, PGM2, PGS1, PHB1, PHB2, PHGDH, PI16, PIGR, PIMREG, PIN1, PIN4, PIP, PKP1, PKP3, PLA1A, PLAT, PLBD1, PLCB2, PLCB3, PLD3, PLEC, PLEK, PLIN1, PLIN3, PLIN4, PLOD1, PLTP, PMVK, PODN, POF1B, PON1, PON3, POSTN, PPBP, PPIA, PPIB, PPIC, PPIH, PPIP5K2, PPM1L, PPP1CA, PPP1CB, PPP1R12A, PPP5C, PPT1, PRAP1, PRDX1, PRDX2, PRDX3, PRDX4, PRDX5, PRDX6, PRELP, PRG4, PROC, PROCR, PROS1, PROZ, PRPS1L1, PRRC1, PRSS3, PRTN3, PSMD2, PSMD3, PSMD4, PSMD5, PSMD6, PSMD7, PSME1, PSME2, PTBP1, PTBP3, PTGDS, PTK2, PTMA, PTPRC, PTPRF, PTPRG, PTPRJ, PTPRS, PTX3, PURA, PVR, PXDN, PYGB, PZP, QDPR, QPCT, QSOX1, RAB10, RAB14, RAB1A, RAB1B, RAB21, RAB2A, RAB5A, RAB5B, RAB5C, RAB6A, RAB6B, RAB6D, RAB7A, RAB8A, RAB8B, RAC1, RAC2, RACK1, RALA, RALB, RALY, RAN, RAP1B, RAP2B, RBBP4, RBM3, RBP1, RCC2, REG4, RETN, RFX5, RGS10, RGS11, RGS14, RGS18, RHCG, RHOA, RHOG, RIOK3, RNASE3, RO60, ROCK1, RPL14, RPN1, RPN2, RRBP1, RSU1, RTCB, RTN4, RTRAF, S100A6, S100P, SAA1, SAA2, SAA4, SAE1, SAMD9, SAR1A, SAR1B, SARNP, SASH3, SBDS, SBSN, SCFD1, SCG3, SCN2A, SCP2, SCPEP1, SDC4, SELENOP, SELL, SEMG2, SEPTIN5, SEPTIN6, SEPTIN7, SEPTIN9, SERPINA1, SERPINA10, SERPINA3, SERPINB2, SERPINE1, SERPINF1, SERPINF2, SFPQ, SFRP4, SHBG, SHH, SIAE, SIL1, SKAP2, SLC25A6, SLC26A3, SLK, SLTM, SMAD9, SMAP1, SMC1A, SND1, SNED1, SNRPA, SNRPD1, SNRPD2, SNRPD3, SNX1, SNX12, SNX2, SNX5, SNX6, SPAG1, SPOCK3, SPON1, SPON2, SPP2, SPRR3, SPTBN1, SRGN, SRP14, SRP54, SRPRA, SRPRB, SRPX, SRRT, SRSF3, SRSF5, SRSF7, ST6GAL1, STAT1, STAT3, STC2, STIP1, STK10, STK24, STK26, STK4, STMN1, STOM, STRAP, STS, STX11, STX12, STX7, SULF2, SULT1A1, SUMF2, SUMO2, SYK, SYNC, SYPL1, SYTL4, TAF15, TAOK3, TBCA, TBCB, TCEA1, TFPI, TFRC, TGFB1, TGFB2, TGM1, TGM3, TGM5, THBS2, THBS3, THBS4, THRB, TIE1, TIMP1, TIMP2, TIMP3, TJP2, TKFC, TKT, TLN1, TMED2, TMED8, TMED9, TMOD3, TNNC2, TNNT1, TNS3, TNXB, TOMM34, TOP2B, TOR1A, TOR2A, TPD52, TPM1, TPM2, TPM3, TPM4, TPP1, TPPP3, TPT1, TREX2, TRIP10, TSKU, TSN, TSTD1, TTC1, TUFM, TWF1, TWF2, TXNL1, TYRP1, U2AF2, UACA, UBA1, UBB, UBE2H, UBE2K, UBE2M, UBE2N, UBE2O, UBXN1, UCHL3, UFC1, UGDH, UMPS, UQCRC1, USO1, UXS1, VAMP2, VAPA, VASN, VASP, VAT1, VAV1, VCAM1, VCAN, VCL, VDAC1, VDAC2, VEGFC, VNN1, VPS25, VPS4A, VPS4B, VRK1, VTA1, VTI1B, VWF, WAS, WASF2, WBP2, WDR1, WDR44, WDR82, WIPF1, XPNPEP1, XRCC6, XRN2, XYLT2, YKT6, ZG16, ZG16B, ZYX
